Paper: PMC5867453
Gene lists read by software from the paper's tables and supplementary files (Rummagene). Names were converted to human gene symbols, whatever the organism studied; row order is not kept.

Column: etm-15-03-2961.nxml--Seed_gene
Caption: oxidoreductase complex assembly factor 1 (NDUFAF1) and Y-box binding protein 1 (YBX1), respectively. From **Table I**  Details of diagnostic modules and functional pathways in post-menopausal osteoporosisAK6PSMC5TAF12SF3B4U2AF2CLP1PSMA5NDUFAF1YBX1
Genes (9): AK6, CLP1, NDUFAF1, PSMA5, PSMC5, SF3B4, TAF12, U2AF2, YBX1
